Gene lists read by software from the paper's tables and supplementary files (Rummagene). Names were converted to human gene symbols, whatever the organism studied; row order is not kept.

Genes (8): CD226, KLRC1, SIGLEC7, NCR1, KLRK1, FCGR3A, CD96, TIGIT
Column: Table_2.XLSX-工作表1-Gene
Caption: as described previously (22). The DNA oligonucleotides for IVT template assembly were listed in **Table S2**  sgRNA list and gene editing efficiencies  Click here for additional data file

Paper: PMC7256201
